Gene lists read by software from the paper's tables and supplementary files (Rummagene). Names were converted to human gene symbols, whatever the organism studied; row order is not kept.

Genes (9): IL10, IL17A, IL1B, IL3, IL4, IL6, TNFRSF11B, TNFSF11, TRIP6
Column: v1.xml-Table_1-Osteoclasts

Paper: PMC4821368
